Gene lists read by software from the paper's tables and supplementary files (Rummagene). Names were converted to human gene symbols, whatever the organism studied; row order is not kept.

Genes (14): CXCL1, CXCL10, CXCL11, CXCL12, CXCL14, CXCL2, CXCL3, CXCL5, CXCL6, CXCL8, CXCL9, PF4, PF4V1, PPBP
Column: v1.xml-Table_I-Systemic_name

Paper: PMC3069502
